Paper: PMC9673307
Source: Rummagene, which extracts columns of genes from supplementary tables. Genes are given as human symbols even where the study used another organism, and not in the table's order.

Column: 12967_2022_3758_MOESM10_ESM.xls-Supplemental_Table_1-Supplemental_Table_1_The_table_listing_about_the_1348_upregulated_genes_in_HCC_patients
Caption: Additional file 10: Table S1 The table listing about the 1348 upregulated genes in HCC patients. Table S2. The table listing the upregulated genes based on YAP-related subgroup analysis of HCC patients
Genes (1333): AACS ABCC10 ABCC4 ABCC5 ABCF1 ABCF2 ABCG1 ABI1 ACACA ACBD3 ACLY ACSL3 ACSL4 ACSM1 ACTL6A ACTR3 ACTR6 ADA ADAM10 ADAM9 ADAR ADGRG2 ADNP ADSL ADSS2 AFG2B AFP AGPS AGR2 AHCTF1 AHSA1 AIRIM AKR1B10 AKR1C3 ALDH18A1 ALDOA ALG3 ALG6 ALG8 ALPK3 AMD1 AMMECR1 ANGEL2 ANKRD27 ANP32A ANP32E ANXA2 AP3B1 AP3M2 AP3S1 APEX1 APIP APOBEC3B APOLD1 ARF4 ARFGAP3 ARHGAP12 ARHGEF11 ARHGEF3 ARID3A ARID4B ARID5B ARL1 ARL8B ARMC1 ARPC1A ARPC2 ARPC3 ARPC5 ASCC3 ASF1A ASF1B ASNS ASPH ASPM ASRGL1 ATAD2 ATF2 ATG3 ATIC ATP1A1 ATP1B3 ATP2A2 ATP2B1 ATP6AP1 ATP6V1C1 ATP6V1E1 ATP6V1H ATP9A ATR AURKA AURKB AZIN1 B4GALT3 BAG2 BAG3 BANF1 BARD1 BAZ1A BBLN BCAP31 BCAT2 BCOR BCR BECN1 BEX3 BID BIRC3 BIRC5 BLM BLTP2 BLVRA BLZF1 BMP2 BMPR1A BOLA1 BPGM BPNT2 BRCA1 BSG BTBD3 BTG3 BUB1 BUB1B BUB3 BUD31 BYSL BZW2 C17orf75 C5orf22 C8orf33 CA12 CABYR CACYBP CALU CANT1 CANX CAP2 CAPG CAPN2 CAPZA1 CAPZA2 CASD1 CASK CASP8AP2 CBX1 CCDC86 CCDC93 CCL20 CCNA2 CCNB1 CCNB2 CCNE1 CCNE2 CCT2 CCT4 CCT5 CCT6A CCT7 CCT8 CD24 CD2AP CD34 CD46 CD58 CD93 CDC123 CDC20 CDC23 CDC25A CDC25B CDC25C CDC27 CDC6 CDC7 CDC73 CDCA3 CDCA4 CDCA8 CDK4 CDK5 CDK7 CDKN2A CDKN2C CDKN3 CDYL CEBPG CENPA CENPE CENPF CENPM CENPN CEP15 CEP350 CEP55 CETN2 CFL1 CGRRF1 CHCHD2 CHCHD3 CHD1L CHD7 CHEK1 CHEK2 CHUK CILK1 CKAP2 CKAP4 CKAP5 CKB CKLF CKS1B CKS2 CLDN15 CLGN CLIC1 CLN3 CLNS1A CLTA CLTC CNIH4 CNOT6 COCH COG2 COG5 COIL COL15A1 COL21A1 COL2A1 COL4A1 COL4A2 COL4A5 COL5A2 COMMD10 COMMD4 COMMD8 COPA COPB1 COPE COPS5 COPS6 COPS8 CORO1B CORO1C COX11 COX6B1 COX6C CPD CPE CPSF6 CREB3L2 CRNKL1 CS CSE1L CSNK1E CSNK2A1 CSNK2B CSTB CSTF2 CTNNA1 CTR9 CTSA CTSC CUL4B CUTA CXCL11 CXCL5 CYB5R1 CYC1 CYCS CYP17A1 CYP7A1 CYREN CYRIB DAD1 DAP3 DARS2 DBF4 DCK DCP2 DDOST DDX10 DDX18 DDX41 DEGS1 DEK DENR DHCR7 DHRS7 DKK1 DLAT DLG5 DLK1 DMXL2 DNAAF5 DNAJB6 DNAJC13 DNAJC6 DNAJC9 DNM1L DNMT1 DONSON DPAGT1 DPP3 DPY19L4 DR1 DRAP1 DRG1 DSG2 DSN1 DSP DTL DUS4L DUSP12 DUSP9 DVL2 DYNC1H1 DYNC1LI1 DYNLL1 DYNLRB1 DYRK2 DZIP3 E2F3 E2F5 E2F6 E2F8 ECD ECT2 EED EEF1A2 EEF1E1 EFNA1 EFNA4 EFNB2 EGLN1 EHD4 EHMT2 EIF2B2 EIF2S1 EIF2S2 EIF4A3 EIF4ENIF1 EIF4G2 EIPR1 ELAVL1 ELF3 ELOC ELOVL2 ELOVL5 ELP1 EMG1 ENAH ENO1 ENPP2 ENPP4 ENSA ENTPD6 ENY2 EPPK1 EPRS1 EPS8L3 ERH ESF1 ESM1 EXOC2 EXOSC4 EZH2 FADD FADS2 FAIM FAM20B FAM50A FANCF FANCG FASTKD3 FBL FBXO5 FBXW11 FDFT1 FDPS FEN1 FGF13 FGF21 FGFR4 FIBP FKBP11 FLAD1 FLOT1 FMO1 FNBP1L FOXK2 FOXM1 FPGT FRAT2 FTH1 FTSJ1 FUBP1 FZD6 G6PD GAL3ST1 GAPDH GART GBP2 GEMIN6 GET3 GFPT1 GGH GGPS1 GINS1 GINS2 GJA1 GLA GLRX2 GLS GM2A GMCL1 GMFB GMNN GMPS GNAI1 GNAZ GNB5 GNL2 GNPAT GNPDA1 GNS GOLPH3L GOLT1B GORASP2 GPAA1 GPC3 GPD1L GPI GPKOW GPNMB GPR88 GPX2 GPX7 GREB1 GRN GSDME GSTA4 GSTM3 GTF2E1 GTF2IRD1 GTF3C3 GTPBP2 GTPBP4 GYG1 H2AC6 H2AX H2AZ1 H2BC21 H2BC9 HACD2 HAT1 HAX1 HDAC2 HDAC4 HEATR1 HEG1 HELLS HEXB HEY1 HGS HIC2 HIF1A HIKESHI HIPK1 HK2 HLTF HMGA1 HMGA2 HMGB2 HMGB3 HMGCR HMGCS1 HMGN1 HMGN2 HMGN4 HMMR HOMER1 HOXA10 HSF2 HSP90AA1 HSP90AB1 HSPA14 HSPA2 HSPA4 HSPA5 HSPE1 HSPH1 HTATIP2 HTATSF1 HYOU1 IARS1 IARS2 IDI1 IER5 IFI35 IFT52 IFT81 IGF2BP2 IGF2BP3 IGSF1 IGSF3 IL17RB ILF2 IMPA2 IMPDH2 INAVA INTS7 INTS8 IPO7 IPO9 IRAK1 ISG20L2 ITGA6 ITGAV ITGB1 ITGB1BP1 ITGB3BP IVNS1ABP JCAD JPT1 JTB KBTBD2 KDELR3 KHDC4 KHDRBS1 KIDINS220 KIF11 KIF14 KIF20A KIF23 KIF2A KIF2C KIF4A KIF5B KIFAP3 KIN KLHL12 KLHL7 KNTC1 KRT23 LAGE3 LAMA3 LAMC1 LANCL1 LAPTM4B LARP1 LASP1 LBR LCMT1 LCN2 LEF1 LGALS3 LGALS8 LGR5 LIG1 LMNA LMNB1 LOXL2 LPGAT1 LPL LRP12 LRPPRC LRRC1 LRRC31 LRRC42 LRRC59 LSM2 LSM3 LSM4 LSM7 LSM8 LY96 LYRM2 LYRM4 MACROH2A1 MAD2L1 MAFF MAGEA1 MAGEA12 MAGEA6 MAGED1 MAGED2 MAP3K9 MAP4K3 MAP4K4 MAPK1 MAPK13 MAPK6 MAPK9 MAPKAPK5 MAPRE1 MARCKS MARCKSL1 MARK4 MBNL3 MCAM MCM2 MCM3 MCM4 MCM5 MCM6 MCM7 MCTP1 MCTS1 MDC1 MDK ME1 ME2 MEA1 MED28 MEIS2 MELK MEP1A METTL3 METTL5 MFAP1 MFN1 MGAT4A MICB MID1IP1 MIF MKI67 MKKS MLLT11 MMD MMP11 MMP12 MMP9 MNAT1 MNS1 MORC2 MORC4 MOSPD1 MPV17 MPZL1 MRE11 MRM2 MRPL13 MRPL15 MRPL24 MRPL42 MRPL48 MRPL9 MRPS12 MRPS14 MRPS16 MRPS17 MSH2 MSH6 MTCH1 MTDH MTFR1 MTHFD2 MTIF2 MTMR11 MTMR2 MTR MTREX MTX1 MUC13 MYBL1 MYCN MYH4 MYL6B MYO5C NACA NANS NAP1L1 NARF NARS1 NAV3 NCAPD2 NCAPG NCAPG2 NCBP2 NCF2 NCKAP1 NCOA6 NDRG1 NDRG3 NDUFA1 NDUFS6 NEB NEDD4L NEDD9 NEK2 NEK4 NEK7 NETO2 NEU1 NF2 NFKBIE NFU1 NFYA NGRN NIF3L1 NIPA2 NKAPD1 NME1 NME7 NOL11 NOL7 NONO NPAS2 NPC1 NPC2 NPM1 NPTN NPTX2 NQO1 NRAS NRCAM NSD2 NSL1 NSMAF NT5DC2 NTS NUAK1 NUCB2 NUCLEOLIN NUP107 NUP133 NUP153 NUP155 NUP160 NUP205 NUP37 NUP42 NUP43 NUP62 NUP85 NUP93 NUPR1 NUSAP1 NVL NXT1 NXT2 ODC1 ODR4 OIP5 OPN3 OPTN ORMDL2 OSBPL3 OSTM1 P2RX4 PABPC1 PABPC3 PACSIN2 PAFAH1B3 PAK2 PALLD PAPSS1 PARP1 PARP12 PARP2 PAXIP1 PBK PCDH17 PCLAF PCNA PCOLCE2 PCSK1N PDCD10 PDCD2 PDCD5 PDCD6 PDGFA PDIA3 PDIA6 PDSS1 PDZK1 PDZK1IP1 PEA15 PEG10 PELI1 PES1 PEX11B PFDN2 PFDN4 PGC PGK1 PHIP PHLDA2 PHTF2 PIGC PIGT PIK3C2B PIK3CB PIK3R3 PIR PJA1 PKN1 PLA2G7 PLCB1 PLEKHF2 PLOD2 PLOD3 PLP2 PLPP2 PLVAP PLXNA1 PLXNA2 PLXNC1 PNKP PNMA1 PODXL POGK POGLUT2 POLA1 POLD1 POLD3 POLE2 POLE3 POLR1D POLR2G POLR2K POLR3C PON2 POP4 POP5 POSTN PPA1 PPARG PPIA PPIB PPM1D PPM1G PPOX PPP1CC PPP1R2 PPP2CA PPP2R5A PPP4R1 PPT1 PRAME PRC1 PRCC PRIM1 PRKAB2 PRKCI PRKDC PRMT1 PRMT3 PRMT5 PRP4K PRPF3 PRPF6 PRRC1 PRUNE1 PSEN1 PSMA1 PSMB3 PSMB4 PSMB5 PSMC2 PSMC6 PSMD1 PSMD10 PSMD11 PSMD14 PSMD2 PSMD4 PSME3 PSPH PSRC1 PTDSS1 PTGES3 PTK2 PTMA PTP4A3 PTPN12 PTPRG PTRH2 PTTG1 PUS1 PUS7 QKI R3HDM1 RAB11A RAB11FIP1 RAB1A RAB22A RABGGTB RABIF RAC1 RACGAP1 RAD21 RAD51AP1 RAD51C RAD54B RADX RAE1 RALA RALBP1 RALY RAN RANBP1 RAP1GAP RAP2A RAP2B RARRES1 RBBP4 RBBP7 RBBP8 RBCK1 RBM12 RBM3 RBM34 RBX1 RCBTB1 RCN2 RCOR1 RECQL REG1A REG3A REPIN1 RFC1 RFC2 RFC3 RFC4 RFC5 RFX5 RFXANK RGS5 RHEB RHOA RIOK2 RIOX2 RIPK2 RIT1 RMI1 RNASEH2A RNF187 RNF34 RNF4 RNF6 RNF8 RO60 ROBO1 ROCK2 RPA1 RPA2 RPIA RPL15 RPL23A RPL27 RPL30 RPL38 RPL39L RPL7 RPL8 RPLP0 RPLP1 RPN2 RPP30 RPP40 RPS10 RPS12 RPS18 RPS19 RPS21 RPS27 RPS6KC1 RRAGC RRAGD RRM1 RRM2 RRS1 RSRC1 RSU1 RTRAF RUFY1 RUSC1 RUVBL2 S100A10 S100P SAC3D1 SACS SAE1 SAP130 SAP30 SAP30L SATB2 SCAMP3 SCRIB SDF2L1 SEC23B SEC23IP SEC61G SEH1L SEMA3F SEPHS1 SEPTIN8 SERPINB1 SERPINE2 SERPINH1 SERPINI1 SETDB1 SF3A1 SF3A2 SF3B4 SFN SGCE SHC1 SHCBP1 SHQ1 SINHCAF SKIC8 SLBP SLC12A4 SLC17A5 SLC1A3 SLC1A4 SLC25A3 SLC26A2 SLC26A3 SLC29A1 SLC30A5 SLC33A1 SLC35A2 SLC35E3 SLC36A1 SLC38A1 SLC38A6 SLC39A1 SLC39A4 SLC39A6 SLC61A1 SLC6A8 SLC7A1 SLC7A11 SLC9A6 SLC9D1 SMAD2 SMAD5 SMAP1 SMARCA4 SMARCC1 SMC1A SMC3 SMC4 SMG5 SMS SMURF2 SMYD2 SMYD3 SNRPA SNRPA1 SNRPB SNRPB2 SNRPC SNRPD1 SNRPD2 SNRPE SNRPF SNRPG SNU13 SNX27 SNX7 SOAT1 SORT1 SOX12 SOX4 SOX9 SP3 SPAG5 SPARC SPAST SPATS2 SPCS1 SPCS2 SPHK1 SPINK1 SPP1 SPTAN1 SQLE SQSTM1 SREBF2 SRI SRM SRP14 SRP19 SRP72 SRP9 SRPK1 SRPK2 SRPRB SSB SSBP1 SSR1 SSR2 SSRP1 SSX1 SSX2IP STAM STAMBP STAT1 STAU2 STC1 STEAP1 STIL STIP1 STK17A STK24 STK39 STMN1 STOML2 STT3A STX3 STX6 STXBP1 STXBP6 SUB1 SUMO3 SUPT16H SUSD4 SUZ12 SWAP70 SYNGR2 SYNJ2 SYPL1 TACC2 TACC3 TAF2 TAF5 TAF6 TAGLN2 TARBP1 TARS1 TAX1BP1 TBC1D16 TBCB TBCCD1 TBCE TCEA1 TCEAL9 TCERG1 TCFL5 TCOF1 TDG TES TESC TEX10 TFDP1 TFRC TGS1 THBS4 THOC2 THOC5 THOC7 THSD7A THY1 TIGAR TIMELESS TIMM9 TIPIN TK1 TKT TLK1 TM4SF1 TMCO1 TMED3 TMED5 TMED9 TMEM106C TMEM126B TMEM135 TMEM147 TMEM14A TMEM165 TMEM267 TMEM38B TMEM39A TMEM50A TMEM50B TMEM70 TMEM97 TMF1 TMPO TMSB10 TNFRSF21 TNFSF4 TOMM20 TOP2A TOP2B TOPBP1 TOR3A TP53BP2 TP53I3 TPD52 TPD52L2 TPM1 TPM2 TPM4 TPR TPRKB TPX2 TRAF5 TRAM1 TRIB3 TRIM24 TRIM28 TRIM32 TRIM37 TRIP13 TRIP4 TROAP TRRAP TSG101 TSN TSNAX TTC13 TTC27 TTF2 TTK TTLL4 TUBB TUBB2A TUBB3 TUBG1 TUFT1 TULP4 TWF1 TXN TXNDC9 TXNL4A TXNRD1 TYMS TYW2 UBAP2 UBAP2L UBE2A UBE2D1 UBE2E1 UBE2E3 UBE2M UBE2N UBE2Q1 UBE2V2 UBE2Z UBP1 UCHL1 UCHL5 UFC1 UFD1 UGDH UMPS UNG UPF2 UPF3B UPK3A UQCRB USP1 USP14 USP21 USP3 USP39 UTP14A UTP18 UTP6 UXS1 VAMP5 VAPA VARS1 VAT1 VBP1 VDAC1 VDAC2 VEZF1 VIL1 VNN2 VPS13B VPS26A VPS28 VPS35 VPS45 VPS54 VPS72 VRK1 VRK2 VWF WASF1 WASHC5 WDR12 WDR26 WFS1 WSB2 XK XPO1 XPOT XRCC6 YAP1 YEATS2 YEATS4 YIPF3 YWHAB YWHAH YWHAQ YWHAZ YY1AP1 ZC3H15 ZFP64 ZFR ZIC1 ZMPSTE24 ZMYM1 ZNF143 ZNF146 ZNF165 ZNF189 ZNF200 ZNF207 ZNF217 ZNF267 ZNF318 ZNF432 ZNF468 ZNF532 ZNF544 ZNF623 ZNF7 ZNF706 ZNF83 ZNHIT3 ZWILCH ZWINT ZYX

Column: 12967_2022_3758_MOESM10_ESM.xls-Supplemental_Table_2-Unnamed_1
Genes (1741): AAMDC ABCC1 ABHD12B ABHD14A ACBD4 ACER2 ACMSD ACOT12 ACSM2A ACSM2B ADAM17 ADAM28 ADAM9 ADAMDEC1 ADAMTS12 ADAMTS16 ADAMTS5 ADAMTS6 ADCY7 ADD3 ADH1C ADI1 ADORA1 ADORA2B ADRA2A ADRA2C ADRB1 AFAP1 AFAP1L2 AFM AGPAT2 AGXT AHNAK2 AHRR AKAP7 AKR7A3 ALB ALDH1L2 ALDH3A1 ALDOB ALKBH2 ALKBH7 ALOX15B ALOX5 AMBP AMDHD1 AMER1 AMOTL2 AMPD3 AMPH ANAPC11 ANG ANGPTL4 ANK3 ANKRD22 ANKRD33B ANKRD36 ANKRD36B ANKRD36C ANLN ANO1 ANO2 ANO3 ANTXR1 ANXA10 ANXA3 AOC1 AP1S3 AP2S1 APAF1 APCDD1 APLP1 APOA1 APOA2 APOA4 APOA5 APOC1 APOC2 APOC3 APOE APOF APOH APOL5 APOM APRT AQP1 AQP8 AREG ARG1 ARHGAP28 ARHGEF10 ARHGEF17 ARHGEF18 ARHGEF38 ARID3C ARID5B ARL14 ARL4C ARL6IP4 ARL6IP6 ARMC5 ARMCX2 ARNT2 ARSF ARSI ARSJ ASAP2 ASGR2 ASIP ASL ASPDH ASPG ASS1 ASTN1 ATAD3C ATL1 ATOX1 ATP10A ATP11A ATP1A2 ATP1A3 ATP6V0D2 ATP7A ATP8A2 AURKAIP1 AVIL AVPR1A AVPR2 AXIN2 AZGP1 B3GALNT2 B3GNT3 B3GNT7 B3GNT9 B4GALNT3 B4GALNT4 B4GALT6 B9D1 BAALC BACE2 BANK1 BBLN BBOX1 BCL2L10 BCL2L15 BCL7C BCL9L BDKRB1 BHLHE41 BHMT BICC1 BICD1 BIK BLOC1S1 BLVRB BMF BMP4 BMP5 BMP6 BNC2 BOD1L1 BOLA2B BOP1 BPI BRD3 BRI3 BSN BST2 BTBD16 BUB1B C12orf57 C12orf75 C16orf95 C19orf38 C19orf53 C19orf73 C1orf116 C2 C22orf23 C2CD4C C3orf52 C3orf80 C4BPB C5AR2 C6orf132 C6orf52 C8B C8G C8orf76 C8orf82 C9 C9orf152 CA5A CA9 CACHD1 CACNA1I CACNA2D1 CACNB4 CACNG4 CALCA CALML6 CAMK1D CAMK1G CAND2 CAPN13 CAPN6 CAPN8 CARD11 CARD16 CATSPER3 CBL CBLN4 CCDC107 CCDC117 CCDC13 CCDC152 CCDC159 CCDC167 CCDC170 CCDC28B CCDC38 CCDC74A CCDC8 CCDC85B CCER2 CCL13 CCL15 CCL16 CCL25 CCL28 CCNK CCR4 CCS CD14 CD207 CD22 CD68 CDA CDC42BPG CDCA7 CDCP1 CDH11 CDH15 CDH16 CDH6 CDHR1 CDK2AP2 CDK5R1 CDK6 CDKL1 CDKL5 CDON CDR2L CEBPB CEBPD CELSR1 CEMIP CEP170 CEP295 CFAP221 CFAP74 CFB CFHR1 CFHR3 CFHR4 CFTR CH25H CHAC1 CHCHD10 CHCHD5 CHMP2A CHRDL1 CHRDL2 CHRNA4 CHST11 CHST3 CHST7 CIDEC CISD3 CKMT2 CLDN10 CLDN14 CLDN2 CLDN5 CLDND2 CLEC3B CLEC5A CLIC3 CLIC6 CLPP CLRN3 CLSPN CLSTN2 CLTB CLYBL CMTM1 CNDP1 CNFN CNGA1 CNKSR1 CNTFR CNTN4 CNTNAP1 COL10A1 COL11A1 COL11A2 COL12A1 COL16A1 COL1A1 COL1A2 COL22A1 COL24A1 COL3A1 COL5A1 COL6A3 COL8A2 COL9A2 COLGALT2 COMMD4 COMP COMTD1 COPZ2 CORIN COX14 COX17 COX4I1 COX4I2 COX5A COX5B COX6A1 COX6A2 COX6B1 COX6C COX7A2 COX7B COX7C COXFA4 CPS1 CRABP2 CREB3L1 CREG2 CRIM1 CRISPLD1 CRMP1 CRP CRYBB3 CRYBG3 CRYM CSGALNACT1 CSNK2B CSRNP3 CST2 CSTA CTBP2 CTH CTNNA2 CTNNA3 CTNND2 CTSE CTSV CTTNBP2 CTTNBP2NL CXCL1 CXCL13 CXCL17 CXCL2 CXCL3 CXCL5 CXCL6 CXCL8 CYC1 CYP11A1 CYP17A1 CYP1A1 CYP1A2 CYP1B1 CYP21A2 CYP2A13 CYP2A6 CYP2A7 CYP2B6 CYP2C18 CYP2D6 CYP3A5 CYP4A11 CYP4A22 CYP4F12 CYP4F22 CYS1 DAAM2 DACH1 DACT1 DAGLA DAO DBNDD2 DCDC2 DCLK1 DCXR DDR1 DDT DECR1 DEGS2 DENND4C DEPDC1B DERL3 DES DGCR6 DGCR6L DHDH DHRS1 DHRS3 DHRS4 DHRS4L2 DISC1 DISP2 DKK1 DKK3 DKK4 DLEU7 DLG3 DLG5 DLGAP1 DNAAF1 DNAH10 DNAH6 DNAH7 DNAJC14 DNAJC17 DNAJC6 DNASE1L3 DNM1 DNMT3L DOCK3 DPM3 DPYSL3 DRD1 DSCAML1 DSE DSG2 DUOX2 DUOXA2 DUSP23 DUSP4 DYNC1I1 DYNC1LI2 DYNC2H1 DYNLT5 DZIP1 DZIP1L EBLN2 EBP ECE2 ECI1 ECT2 EDARADD EDF1 EDIL3 EDN1 EDNRA EEF1G EFCAB12 EFHB EFNA5 EGFL7 EGLN2 EGLN3 EHF EIF3K ELF1 ELF4 ELOVL7 EMC9 ENC1 ENDOD1 ENDOG ENHO ENO2 ENO3 ENPP7 ENTPD8 EPB41L1 EPB41L4A EPCAM EPHA3 EPHB2 EPHB3 EPHX1 EPS8L1 ERVMER34-1 ESPN ESPNL ESRP1 ETFB ETNK2 ETNPPL ETV1 ETV2 EVC EVC2 EXOSC4 EXPH5 F10 F12 F2 F2RL2 F3 F9 FA2H FABP1 FABP4 FAH FAM117B FAM135B FAM13C FAM151A FAM162A FAM167A FAM169A FAM171A1 FAM171B FAM180A FAM227A FAM229B FAM3B FAM9B FAP FAT3 FAU FBLL1 FBN1 FBN2 FBP1 FBXL15 FBXL2 FBXO2 FBXO41 FCGR3B FCRLA FERMT1 FETUB FGB FGD6 FGF19 FGF2 FGF21 FGFR1 FGG FGGY FGL1 FH FHDC1 FHIP1A FHOD3 FIBIN FIS1 FITM1 FKBP2 FLNA FLRT2 FMN1 FMNL2 FMOD FNBP1L FNDC1 FNDC5 FOLR1 FOXA3 FOXF2 FOXP3 FOXQ1 FRAS1 FREM1 FRMD3 FSCN1 FSIP2 FST FTCD FTL FUOM FUT3 FUT4 FXYD1 FZD1 FZD7 G0S2 GABBR1 GABRQ GAD1 GADD45B GADD45G GADD45GIP1 GAL3ST1 GALK1 GALNT14 GALNT3 GALNT4 GALNT7 GAMT GAPT GAS7 GCAT GCDH GCGR GCH1 GCHFR GCK GCNT3 GDA GDF11 GFPT2 GGACT GJB3 GLI2 GLI3 GLIPR1 GLIS2 GLIS3 GLRX GLS2 GLTPD2 GLUD2 GLUL GLYAT GNMT GOLGA7B GOLT1A GOT1 GPC4 GPD1 GPR150 GPR161 GPR84 GPR88 GPRC5A GPT GPX1 GPX3 GPX4 GPX8 GRAMD4 GREB1 GREM1 GRIA3 GRIN2A GRIN2B GRM8 GSTA1 GSTA2 GSTCD GSTO1 GSTZ1 GTF2I GTF3A GUCA2B GUCY2D GUK1 GULP1 GXYLT2 GYS2 GZMH HAAO HAGH HAL HAMP HAO2 HAP1 HAS2 HAUS7 HBA2 HBB HCST HDAC9 HEBP2 HECW1 HEPACAM HGD HGFAC HHIP HIF1A HIGD2A HINT2 HK2 HLA-F HLA-G HMCN1 HMCN2 HMG20A HMGB3 HMGCS2 HNF1B HOXA3 HP HPD HPGD HPN HPR HPX HRAS HRCT1 HRG HS3ST1 HS3ST3A1 HSCB HSD17B1 HSD17B10 HSD17B13 HSD17B14 HSD17B3 HSPB1 HSPB9 HSPG2 HTR1D HTR2B HTR4 HUNK IDO2 IFI27 IFI27L1 IFI6 IFITM3 IGDCC4 IGF1 IGF1R IGF2 IGF2BP3 IGFBP2 IGFBP4 IGFBP5 IGFLR1 IGSF10 IGSF23 IL17D IL17RD IL20RB IL32 IL6 ILDR1 INAFM1 INSIG1 INTS2 IPPK IQCH IQCK IQGAP1 IRX5 ISG15 ISG20 ISLR2 ISOC2 ITGA2 ITGA3 ITGA4 ITGA6 ITGAV ITGB1 ITGB4 ITGB6 ITGB8 ITGBL1 ITIH1 ITIH3 ITIH4 ITIH5 ITLN2 ITPR3 ITPRIPL2 IZUMO4 JAG1 JAKMIP2 JOSD2 JUND KANK4 KANSL1L KAZN KCNB1 KCNE5 KCNJ10 KCNJ4 KCNJ5 KCNK17 KCNN1 KCNQ1 KCNQ3 KDM8 KEL KIAA0319 KIAA1549 KIF23 KIF25 KIF26B KIF3C KISS1 KIT KITLG KLC3 KLF7 KLHDC8A KLHL11 KLHL4 KLKB1 KMO KNG1 KRT17 KRT19 KRT80 L1CAM LAGE3 LAIR2 LAMA1 LAMA2 LAMA3 LAMA5 LAMB1 LAMC1 LAMC2 LAMP5 LAMTOR2 LAMTOR4 LARP6 LCA5 LCAT LCN2 LDAF1 LDHC LEAP2 LECT2 LEF1 LEFTY1 LETM2 LGALS2 LGALS4 LGI2 LGR5 LGR6 LHX2 LHX9 LIF LIMA1 LIMCH1 LIN7B LNX1 LONRF2 LOX LOXL1 LPA LPAR1 LPCAT2 LRCOL1 LRG1 LRIG3 LRP2 LRP8 LRRC15 LRRC49 LRRC4C LRRC66 LRRC7 LRRN2 LTBP1 LTBP2 LUM LY96 LYPD6 LYPD6B LYZ MAB21L2 MACC1 MACROD1 MAD1L1 MAEL MAGIX MAL MALL MAMDC2 MAML2 MANF MAP1LC3A MAP3K1 MAP3K8 MAP9 MAPK10 MAPK13 MARK1 MASP2 MATN3 MBLAC1 MBOAT2 MCHR1 MDGA1 MECOM MERTK MESP1 METTL24 MEX3A MEX3B MFAP2 MFAP3 MFSD2A MFSD2B MFSD6 MGAT4C MGMT MIP MIS18BP1 MITF MLLT3 MME MMP1 MMP12 MMP14 MMP16 MMP2 MMP24 MMP7 MN1 MNS1 MOGAT2 MOV10L1 MOXD1 MPP3 MPST MRC1 MROH7 MRPL12 MRPL14 MRPL20 MRPL21 MRPL23 MRPL24 MRPL27 MRPL28 MRPL34 MRPL40 MRPL41 MRPL52 MRPL54 MRPL55 MRPS12 MRPS15 MRPS21 MS4A1 MSRB2 MST1 MST1R MT1A MT1E MT1F MT1G MT1H MT1M MT1X MT2A MTCL1 MUC1 MUC12 MUC20 MUC6 MVD MXRA5 MYBPC1 MYEF2 MYH3 MYH4 MYH7B MYO10 MYOF MYOM1 MZB1 MZT2B NAA10 NAA38 NAALADL2 NALF1 NANOS1 NAPRT NBEA NCAM2 NCEH1 NCK2 NCR3LG1 NDRG4 NDUFA1 NDUFA11 NDUFA13 NDUFA2 NDUFA3 NDUFA6 NDUFAF2 NDUFAF4 NDUFB1 NDUFB10 NDUFB11 NDUFB2 NDUFB7 NDUFB8 NDUFB9 NDUFC2 NDUFS5 NDUFS6 NDUFS7 NDUFS8 NDUFV2 NECAB2 NECAB3 NENF NEO1 NEURL3 NFAT5 NFE2L3 NID2 NKAIN2 NKD1 NKG7 NLRP2 NME1 NMNAT2 NMRAL1 NNAT NNMT NOMO3 NOP16 NOPCHAP1 NOSIP NOTUM NPAS1 NPIPB15 NPIPB5 NPNT NPTX2 NQO1 NR0B2 NR1I3 NRIP1 NRP1 NRXN3 NSMCE1 NT5C2 NTHL1 NTM NTN4 NTNG2 NTRK2 NTRK3 NUAK2 NUDT14 NUPR1 OCA2 OCEL1 OGDHL OLFM1 OLFML3 OLR1 ORM1 ORM2 OSGIN1 OSMR OSR1 OTOA OXCT2 OXER1 OXTR P2RX5 P2RX6 P2RY10 P3H2 PAGE5 PAPLN PAQR5 PAQR8 PARD3B PAX5 PCDH18 PCDH7 PCDHB10 PCDHB6 PCDHGA11 PCDHGA12 PCDHGA9 PCDHGB2 PCDHGB3 PCDHGB4 PCDHGB5 PCDHGB7 PCDHGC3 PCK1 PCK2 PCOLCE PCSK7 PDE10A PDE1C PDE5A PDGFC PDGFD PDGFRA PDIA2 PDP1 PDPN PDZRN3 PEG3 PELI2 PEMT PET100 PEX11G PFKFB1 PFKFB3 PFKP PGLYRP2 PGM2L1 PGP PHACTR1 PHEX PHLDB1 PHPT1 PHYHIPL PI15 PIK3CG PIK3R2 PIP5K1B PITPNM3 PIWIL4 PKD2 PKHD1 PKIA PKM PLA2G1B PLA2G2A PLA2G4A PLA2R1 PLAC8L1 PLAC9 PLAGL1 PLAUR PLCB4 PLCH1 PLCH2 PLCL1 PLCXD2 PLEKHA7 PLEKHB1 PLEKHF1 PLEKHG4 PLEKHH2 PLGLB1 PLGLB2 PLIN5 PLXNA4 PLXNB3 PMAIP1 PMEPA1 PMVK PNCK PNMA2 PNMA6A POF1B POLR2I POLR2J POLR2L POMC POMK PON1 POSTN POU2AF3 POU2F3 PPAN PPARGC1A PPFIA4 PPP1R16A PPP1R1A PRADC1 PRAP1 PRDM16 PRDM5 PRDX5 PRDX6 PREX2 PRICKLE1 PRKAA2 PROC PRODH PRODH2 PROM1 PROM2 PROSER3 PRR15L PRR22 PRR5L PRRC2B PRRT4 PRSS23 PRSS3 PRTG PSMB1 PSMB3 PSMB7 PSME2 PSMG3 PSORS1C1 PTCH1 PTGDS PTGER3 PTGFR PTGIS PTGS1 PTGS2 PTHLH PTK7 PTMS PTPN13 PTPN14 PTPRC PTPRE PTPRG PTX3 PUSL1 PXDN PXMP2 PYGO1 PYURF RAB11FIP1 RAB23 RAB26 RAB36 RAB3C RAB4B RAG1 RAI1 RAMP1 RANBP3L RARRES2 RASA1 RASAL2 RASD1 RASEF RASGRF1 RASL10B RASL11B RASSF6 RASSF8 RASSF9 RAVER1 RBP4 RBP5 RBP7 RCOR2 RDH16 RECQL REEP6 REG3A RELL1 RELN RERG RGS17 RGS4 RGS7BP RHBDL3 RHCE RHCG RHOBTB1 RHOD RHOV RIC3 RILP RIMKLA RNASE4 RNASE7 RNF144A RNF150 RNF169 RNF181 RNF39 RNF43 ROBO1 ROBO2 ROMO1 ROPN1B ROR1 RPL13 RPL18 RPL18A RPL21 RPL22L1 RPL24 RPL27A RPL28 RPL32 RPL34 RPL35 RPL36 RPL36A RPL36AL RPL37 RPL38 RPL3L RPL8 RPLP1 RPLP2 RPP25L RPS15 RPS19 RPS19BP1 RPS20 RPS21 RPS26 RPS28 RPS29 RPS9 RTEL1 RTP3 RUNX2 RYR1 RYR2 S100A13 S100A8 S100A9 S100P SAA1 SAA4 SACK1A SACS SALL2 SAMD12 SARDH SAT2 SAXO4 SBSPON SCAND1 SCARA5 SCCPDH SCD5 SCGN SCIN SCN7A SCNN1B SCRN1 SCTR SDF2L1 SDHAF1 SDK1 SDS SDSL SEC14L3 SEC14L4 SEC14L6 SEC24C SEC61B SEC61G SEL1L3 SEMA3A SEMA3C SEMA3D SEMA6A SERF2 SERPINA11 SERPINA12 SERPINA3 SERPINA4 SERPINA6 SERPINC1 SERPINE2 SERPINF2 SERTAD4 SEZ6 SF3B5 SFN SFRP1 SFRP5 SGPP2 SH2D3A SH3BP5 SH3TC2 SH3YL1 SHBG SHC4 SHD SHISA2 SHMT1 SHPK SHPRH SIL1 SIX4 SKAP1 SLAMF9 SLC10A1 SLC11A1 SLC12A5 SLC13A3 SLC14A1 SLC16A12 SLC16A14 SLC16A7 SLC1A7 SLC22A1 SLC22A10 SLC22A11 SLC22A12 SLC22A17 SLC22A31 SLC23A3 SLC24A3 SLC25A18 SLC25A21 SLC25A24 SLC25A36 SLC25A47 SLC27A2 SLC27A5 SLC2A1 SLC30A3 SLC33A2 SLC34A2 SLC35F2 SLC38A1 SLC38A11 SLC38A3 SLC38A5 SLC43A3 SLC44A4 SLC4A3 SLC51A SLC51B SLC52A3 SLC67A1 SLC6A6 SLC6A9 SLC7A1 SLC7A11 SLC9A3 SLCO4A1 SLFN13 SLIRP SLIT1 SLIT2 SLPI SLX9 SMAD1 SMAD9 SMARCC2 SMC4 SMDT1 SMG6 SMIM19 SMIM24 SMPD3 SMURF2 SNAP25 SNCG SNRNP25 SNRPD2 SNX22 SOD1 SOD3 SOX4 SOX9 SP6 SPARCL1 SPATA17 SPDEF SPDYC SPEG SPIB SPINK1 SPINT1 SPINT2 SPIRE1 SPNS2 SPOCD1 SPP2 SPRED1 SPRYD4 SPTBN4 SRA1 SRGAP2B SRPX2 SRRM3 SS18L2 SSC5D SSPN SSR4 ST14 ST6GAL2 STAG1 STAP2 STC2 STEAP2 STK24 STK32B STOX2 STRA6 SUCNR1 SULF1 SULT1A1 SULT1A2 SULT1C4 SULT2B1 SURF2 SV2A SWI5 SYCE3 SYCP2 SYNGR3 SYT13 SYT15 SYT7 TACC1 TACSTD2 TAF4B TANC2 TAT TBC1D14 TBC1D4 TBC1D9 TBX10 TBX3 TCAP TCEA2 TCF15 TCP10L TCP11L2 TCTN2 TDO2 TEKT5 TENM2 TENM4 TERT TET3 TF TFAP2A TFPI2 TFR2 TGFA TGFB2 TGFBR3L THBS1 THBS2 THRSP THSD4 TIMM10 TIMM13 TIMP3 TLE6 TLL1 TLR10 TM4SF5 TM6SF2 TM7SF2 TMA7 TMC4 TMC5 TMEM121 TMEM125 TMEM130 TMEM132A TMEM132B TMEM158 TMEM160 TMEM176A TMEM176B TMEM200C TMEM205 TMEM208 TMEM219 TMEM238 TMEM255A TMEM256 TMEM51 TMEM52 TMEM53 TMEM61 TMEM72 TMEM82 TMEM92 TMPRSS13 TMPRSS3 TMPRSS5 TMSB10 TMTC2 TNC TNFAIP3 TNFAIP6 TNFRSF11B TNFRSF18 TNFRSF19 TNFRSF21 TNFRSF9 TNFSF15 TNNC2 TNNI2 TNS3 TOX3 TP53BP1 TP63 TPBG TPBGL TPH1 TPPP2 TPSAB1 TPSB2 TRABD2A TRAT1 TREM1 TREX2 TRIB2 TRIM17 TRIM55 TRIM67 TRIM73 TRPM3 TSC22D1 TSC22D3 TSPAN11 TSPAN15 TSPAN5 TSPYL5 TSSK4 TST TSTD1 TSTD2 TTC36 TTC39C TTR TTYH1 TUT1 TWIST1 TWIST2 TXN TXNDC17 TXNDC5 UBA52 UBASH3B UBL5 UCHL1 UFSP1 UGT1A4 UGT2B17 UGT2B7 UNC13D UNC5A UNC5B UPP2 UQCC2 UQCC3 UQCC5 UQCR10 UQCRB UQCRQ UROC1 USE1 USH1C USP2 USP34 USP37 UST VAMP5 VANGL2 VAV3 VCAN VEPH1 VGF VGLL3 VGLL4 VIP VKORC1 VLDLR VMO1 VPS28 VSIG1 VTCN1 VTN WDFY3 WLS WNK2 WNT10A WNT2B WNT4 WNT5B WNT9A WWC2 WWTR1 XDH XPNPEP2 XYLT1 YAP1 YBEY YPEL1 ZACN ZBED6 ZBTB12 ZBTB38 ZC3HAV1L ZDBF2 ZDHHC1 ZDHHC11 ZDHHC11B ZDHHC19 ZFP28 ZG16 ZG16B ZHX1-C8orf76 ZIK1 ZMYND15 ZNF135 ZNF229 ZNF28 ZNF292 ZNF320 ZNF337 ZNF347 ZNF354C ZNF366 ZNF384 ZNF391 ZNF415 ZNF43 ZNF430 ZNF439 ZNF468 ZNF469 ZNF486 ZNF524 ZNF528 ZNF532 ZNF541 ZNF593 ZNF610 ZNF611 ZNF66 ZNF665 ZNF667 ZNF677 ZNF699 ZNF710 ZNF714 ZNF737 ZNF738 ZNF770 ZNF827 ZNF880 ZNHIT1 ZNRF3 ZSWIM4 ZSWIM5
